Gene lists read by software from the paper's tables and supplementary files (Rummagene). Names were converted to human gene symbols, whatever the organism studied; row order is not kept.

Genes (1156): AARS1 AATF ABI2 ABLIM1 ABRAXAS1 ACACA ACAT2 ACD ACIN1 ACP1 ACTA1 ACTC1 ACTL6A ACVR2B ADAR ADSS2 AEBP2 AGFG1 AGL AGTPBP1 AHSA1 AKAP1 AKAP8 AKR1A1 ALDH2 ALPL ALYREF ANAPC1 ANAPC10 ANAPC7 ANKZF1 ANXA3 APEX1 APEX2 APTX ARF3 ARFGEF1 ARFGEF2 ARHGEF39 ARHGEF5 ARID1A ARID2 ARID3A ARIH2 ARL2 ARL4A ASF1B ASGR1 ASH2L ASNS ASPM ATF1 ATP1A1 ATP23 ATP5F1A ATP5F1C ATP5PD AURKA AURKAIP1 AURKB AXIN1 BAHD1 BAK1 BANF1 BANP BARD1 BCCIP BCLAF1 BCOR BIRC5 BLM BLMH BMP2 BMP7 BMPR1A BNIPL BORA BRAF BRAP BRCA1 BRD3 BRD7 BRD8 BRF2 BRIX1 BRWD1 BUB1 BUB1B BUB3 BYSL C1QBP C1orf94 C5orf22 CAAP1 CAD CAND1 CAPN1 CARD11 CARM1 CASP3 CASP8AP2 CASP9 CBLC CBX1 CBX3 CCDC47 CCDC88B CCNA2 CCNB1 CCNB1IP1 CCNB2 CCNE1 CCNF CCNG1 CCNK CCT3 CCT4 CCT5 CCT7 CD19 CD24 CDA CDC14A CDC20 CDC23 CDC25A CDC25C CDC34 CDC45 CDC5L CDC7 CDCA3 CDCA5 CDCA8 CDH1 CDK18 CDK4 CDK5RAP1 CDK7 CDK9 CDKN3 CDT1 CDYL CEBPZ CELF1 CENPA CENPC CENPE CENPF CEP70 CEP72 CEP76 CEP95 CFAP263 CFDP1 CGN CHAF1A CHAF1B CHD1 CHD8 CHEK1 CHEK2 CHFR CHKA CHORDC1 CHTF18 CITED4 CKAP5 CKS1B CKS2 CLDN12 CLDN3 CLDN6 CLDN7 CLNS1A CNKSR1 CNNM3 CNOT1 CNOT3 CNOT7 COP1 COPG2 COPS3 COPS7B CORO2A COX17 CPAP CPSF1 CPSF3 CPSF6 CRB3 CRKL CRLS1 CROCC CSE1L CSNK2A1 CSTF1 CSTF2 CSTF3 CTBP2 CTCF CTDP1 CTSC CUL1 CUTC CWF19L1 CXADR CXXC1 DAB1 DAXX DBP DCP2 DDIT4L DDX1 DDX11 DDX18 DDX19A DDX19B DDX20 DDX39A DEDD2 DEF6 DEK DFFA DFFB DGKZ DHCR24 DHFR DHX30 DHX34 DHX9 DIAPH1 DIAPH2 DICER1 DLAT DLG3 DLGAP5 DNAJA3 DNAJC7 DNMT1 DNMT3B DNTTIP2 DPP3 DPPA2 DPPA4 DTNB DTX2 DUSP22 DUSP23 DUT E2F1 E2F3 E2F5 E2F6 EAF2 ECH1 ECHS1 ECSIT ECT2 EDNRB EED EEF1B2 EFNA4 EIF2B4 EIF2B5 EIF2S2 EIF3B EIF3C EIF3E EIF3G EIF3H EIF3J EIF3K EIF3L EIF3M EIF4A1 EIF4B EIF4G1 EIF5 EIF5A ELAC2 ELF3 ELOA EMB EMD EML4 ENAH ENSA EP300 EPCAM EPHA4 EPHB6 ERBB2 ERBB3 ERH ETF1 ETV4 EWSR1 EXO1 EXOSC10 EXOSC3 EXOSC4 EXOSC5 EXOSC6 EXOSC8 EXOSC9 EZH2 EZR F11R F2RL1 FAF1 FAM124A FANCE FANCF FANCG FBL FBP1 FBXO28 FBXO30 FBXO5 FBXW4 FEN1 FERMT1 FGD4 FGF19 FGF8 FGFR1 FGFR3 FGFR4 FKBP4 FKBP5 FKBPL FLRT3 FLT1 FNBP1L FOXD3 FOXH1 FOXM1 FOXN3 FOXO1 FOXO4 FSD1 FUBP1 FUS FXYD1 GABPB2 GABRB3 GATAD2A GCH1 GCHFR GCSH GEMIN4 GEMIN5 GEMIN6 GET4 GGA2 GGA3 GJC1 GLI2 GLMN GLS2 GMEB1 GMEB2 GMNN GNA13 GNL3 GNPDA1 GOT2 GPBP1 GPBP1L1 GPI GPN1 GPRASP3 GPRIN2 GPS1 GRB14 GRB7 GRIPAP1 GSPT1 GSPT2 GSTP1 GTF2E1 GTF2H2 GTF2H4 GTF2I GTF3C1 GTF3C2 GTF3C3 GTF3C4 GTF3C5 GTPBP3 H2AX H3-3A HACL1 HAUS1 HCFC1 HDAC1 HDAC2 HDAC3 HDAC5 HDGF HDHD2 HERC5 HEXIM2 HEY2 HGH1 HINFP HIRA HMG20A HMGA1 HMGA2 HMGB2 HMGN1 HMMR HNRNPA0 HNRNPA1 HNRNPA2B1 HNRNPC HNRNPD HNRNPF HNRNPH1 HNRNPL HNRNPU HOOK2 HPRT1 HSP90AA1 HSP90AB1 HSPA14 HSPA2 HSPA8 HSPD1 HSPE1 HSPH1 HTATSF1 ID1 ID3 IDH3B IFNLR1 IGF2BP2 IGSF1 IGSF21 IL17RD ILF2 ILF3 IMMT IMPDH2 ING2 ING5 INPP5D INSR INTS11 IPO11 IPO8 IRF3 IRF4 ITGA2B ITGB3BP IWS1 JPT1 KARS1 KAT7 KCNK1 KDM1A KEAP1 KHDRBS1 KHSRP KIF11 KIF13A KIF15 KIF17 KIF18A KIF20B KIF22 KIF23 KIT KLC3 KLF5 KLF8 KLHL17 KLHL3 KNSTRN KNTC1 KPNA2 KPNB1 KPTN KRAS KRR1 L3MBTL2 LBR LCK LEMD3 LIG1 LIG3 LIN9 LMNB1 LRPPRC LRRC8D LSM2 LSM3 LSM4 LSM5 LSM6 LSM7 LSM8 LYN MAD2L1 MAD2L1BP MAD2L2 MAGOH MAML1 MAP1S MAP2K4 MAP2K6 MAP3K4 MAP4K1 MAPK13 MAPK6 MAPKAPK3 MAPKAPK5 MARK2 MATK MBD2 MBD4 MCM10 MCM2 MCM3 MCM4 MCM5 MCM6 MCM7 MCRS1 MDC1 MDH2 MDK MED22 MED24 MED25 MED28 MED30 MED6 MED9 MELK MEN1 METTL1 MIF MIF4GD MIS12 MKI67 MLH1 MNAT1 MORF4L1 MPHOSPH6 MRE11 MRGBP MRPL20 MRPL38 MRPL44 MRPS12 MRPS18B MRPS26 MS4A1 MSH2 MSH6 MTA1 MTIF2 MTMR9 MTOR MTREX MUC4 MUTYH MYB MYBBP1A MYBL2 MYCBP MYCN MYH10 MYOZ1 NAA15 NACA NAP1L1 NAV2 NCAPG NCBP1 NCKIPSD NDUFA7 NDUFB9 NDUFS6 NEK3 NFE2 NFKBIB NFYA NFYB NGFR NIF3L1 NIFK NLE1 NLK NME1 NME2 NMT1 NOA1 NOB1 NOC4L NOLC1 NOM1 NONO NOP56 NPAT NPM1 NPPB NPR1 NR2C1 NSUN2 NTAQ1 NUAK2 NUCLEOLIN NUDC NUDT21 NUFIP1 NUP107 NUP133 NUP153 NUP210 NUP214 NUP50 NUP54 NUP62 NUP88 NUP98 NUTF2 NVL NXN OCLN OIP5 ORC1 ORC2 ORC3 ORC5 ORC6 PA2G4 PAAF1 PABPC1 PABPN1 PACSIN1 PACSIN2 PACSIN3 PAICS PAIP2 PAK1 PAK1IP1 PAPOLA PARD6A PARG PARN PARP1 PARP2 PATJ PATZ1 PBDC1 PBX1 PBX2 PCBP1 PCGF6 PCM1 PCNA PCYT1B PDCD10 PDCD2 PDE6G PDHA1 PDHB PDHX PDK3 PDLIM1 PDPN PDZD2 PELP1 PFN1 PGAM1 PGD PGK1 PGS1 PHB1 PHB2 PHC1 PHF10 PIAS2 PIAS4 PICK1 PIK3C2A PIM1 PIM2 PKMYT1 PKP4 PLCB2 PLCB3 PLCG1 PLCL2 PLEKHA5 PLK1 PLK4 PLPP1 PLPP2 PLRG1 PMF1 PMS1 PNISR PNKP PNN PNRC2 POLA2 POLB POLD1 POLD2 POLD3 POLR1A POLR1B POLR1C POLR1D POLR1E POLR1G POLR1H POLR2D POLR2H POLR2I POLR3F POLRMT POM121 POP1 POP7 POR POT1 POU2F1 POU5F1 PPA1 PPFIA1 PPID PPIF PPIH PPM1J PPOX PPP1CA PPP1CC PPP1R1B PPP2CA PPP2R1B PPP2R2A PPP2R5A PPP2R5E PQBP1 PRCC PRDX1 PRDX2 PRIM1 PRKAB1 PRKAR2B PRKCB PRKCQ PRKCZ PRKDC PRMT1 PRMT3 PRMT5 PRMT6 PRP4K PRPF3 PRPF38A PRPF4 PRPF8 PRUNE1 PSEN2 PSIP1 PSMA1 PSMA2 PSMA3 PSMA4 PSMA5 PSMB1 PSMB2 PSMB3 PSMB4 PSMB5 PSMB6 PSMB7 PSMC1 PSMC3 PSMC3IP PSMC4 PSMC5 PSMC6 PSMD11 PSMD4 PSMD7 PSME3 PSPC1 PTBP1 PTGES2 PTGES3 PTMA PTPN13 PTPN2 PTPN6 PTPRF PTPRU PTTG1 PYCARD PYCR2 RAB25 RAB38 RAB3C RABL6 RACGAP1 RAD51 RAD51AP1 RAD54B RAD54L RAE1 RAMAC RAN RANBP1 RANBP2 RANBP3 RANGAP1 RASL11B RASL12 RAVER1 RAVER2 RBBP4 RBBP8 RBM11 RBM14 RBM7 RBMX RBPMS RCC1 RCHY1 REXO1 RFC1 RFC2 RFC3 RFC4 RFC5 RFX1 RFX5 RGS14 RHEBL1 RHOH RIF1 RIMS2 RIPK4 RMND5B RND1 RND2 RNF126 RNF130 RNF138 RNF34 RNF4 RNF41 RNF5 RNF8 RNGTT RNMT RNPS1 RORA RPA1 RPA2 RPA3 RPE RPL10A RPL23 RPL29 RPL5 RPL6 RPL7A RPL8 RPLP0 RPP14 RPP21 RPP38 RPP40 RPRD2 RPS15 RPS15A RPS20 RPS25 RPS27A RPS6KA1 RRAS2 RRM1 RRM2 RSL24D1 RTN4IP1 RTN4R RUVBL1 RUVBL2 RYBP SARS2 SART3 SCNN1A SENP1 SENP2 SENP3 SEPHS1 SERBP1 SET SF3A1 SF3A3 SF3B1 SF3B3 SF3B4 SFMBT1 SFPQ SGO1 SH2D2A SH3GL3 SHMT1 SIAH1 SIN3A SINHCAF SIRT1 SIX3 SKIL SKP2 SLC16A10 SLC25A4 SLC39A1 SMAD4 SMARCA4 SMARCB1 SMARCC1 SMARCE1 SMG5 SMG7 SMS SNAPC4 SNAPC5 SNRNP70 SNRPA SNRPA1 SNRPB SNRPC SNRPD1 SNRPD2 SNRPE SNRPF SNRPG SNRPN SNU13 SNX2 SNX24 SOCS1 SOCS2 SORL1 SP100 SPAG5 SPATC1L SPHK2 SPIB SPINT1 SRF SRFBP1 SRP72 SRPK1 SRRM1 SRRM2 SRSF1 SRSF10 SRSF2 SRSF3 SRSF5 SRSF7 SRSF9 SSRP1 ST14 STAU1 STIP1 STK11IP STK24 STK35 STK36 STMN1 STRBP STRN3 STRN4 STX3 STXBP2 SUDS3 SUPT16H SUPT4H1 SYNCRIP SYT2 SYT3 SYT6 TACC3 TAF11 TAF12 TAF15 TAF1A TAF1C TAF1D TAF4 TAF5 TAF6 TAF9 TALDO1 TARBP2 TARDBP TBCD TBCE TBL3 TBP TCEA1 TCF20 TCF3 TCF7L2 TCOF1 TCP1 TDG TDP1 TERF1 TERT TESC TFAM TFAP2C TFB1M TFB2M TFDP2 TGIF2 THOP1 TJP1 TJP2 TJP3 TK1 TLE3 TLK2 TMEM256 TMPO TMSB4Y TNFRSF8 TNNI3 TNNT1 TNPO1 TNPO3 TOE1 TOM1L1 TOP1 TOP2A TOP3A TOP3B TOPBP1 TOPORS TP53 TPGS2 TPM1 TPM3 TPRN TPX2 TRAF2 TRAF5 TRAIP TRAP1 TRAPPC6A TRERF1 TREX1 TRIAP1 TRIB1 TRIM24 TRIM28 TRIM33 TRIM37 TRIM39 TRIP10 TRIP13 TRIT1 TROAP TRRAP TSACC TSSK6 TTC19 TUBG1 U2AF1 UBAC1 UBE2D3 UBE2E1 UBE2G1 UBE2I UBE2K UBE4B UBOX5 UBR5 UCHL1 UGP2 UNC119 UNC13B UNG UPF1 UPF2 UPF3A UPF3B URB2 USP28 USP7 UTP14A VAMP8 VASP VAV1 VDAC2 VRK1 VSNL1 WBP11 WDR18 WDR33 WDR4 WDR62 WDR77 WEE1 WRN WWC1 WWOX WWP1 XPO1 XPO4 XPO5 XPO7 XPOT XRCC4 XRCC5 XRCC6 XRN2 YBX3 YEATS4 YTHDC1 YWHAE YWHAH YY1 ZBTB3 ZCCHC10 ZCCHC17 ZFAND6 ZFP64 ZIC2 ZIK1 ZMYM2 ZMYM5 ZMYND19 ZNF165 ZNF350 ZNF581 ZNF689 ZNF74 ZNRD2 ZW10 ZWILCH ZWINT ZXDC
Column: 1471-2105-11-117-S4.XLS-Table_S7-Unnamed_1; 1471-2105-11-117-S4.XLS-Table_S9-Additional_file_4
Caption: protein network that we call PluriPlus (Figure 6B and 6C; also see Additional file **4**)  Additional file 4PluriUp and PluriPlus gene list and raw interaction network. Table S7, Updated HUGO gene symbols for PluriUp and PluriPlus; Table S8, Edges of PluriPlus interaction network; Table S9, Nodes and annotation of PluriPlus interaction network  Click here for file

Genes (871): AARS1 AATF ABLIM1 ABRAXAS1 ACACA ACD ACP1 ACTC1 ACTL6A ACVR2B ADAR ADSS2 AEBP2 AGL AHSA1 AKAP1 AKAP8 ALDH2 ALPL ALYREF ANAPC10 ANAPC7 ANXA3 APEX1 APEX2 APTX ARF3 ARFGEF2 ARHGEF5 ARID2 ARID3A ARIH2 ARL4A ASF1B ASH2L ASNS ASPM ATF1 ATP1A1 ATP23 ATP5F1C ATP5PD AURKA AURKAIP1 AURKB AXIN1 BAK1 BANF1 BANP BARD1 BCCIP BCLAF1 BCOR BIRC5 BLM BLMH BMP2 BMPR1A BNIPL BORA BRAF BRAP BRCA1 BRD3 BRD7 BRD8 BRF2 BRWD1 BUB1 BUB1B BUB3 BYSL C1QBP C1orf94 C5orf22 CAND1 CAPN1 CARD11 CARM1 CASP3 CASP8AP2 CASP9 CBLC CBX1 CBX3 CCDC88B CCNA2 CCNB1 CCNB1IP1 CCNB2 CCNE1 CCNF CCNG1 CCNK CCT3 CCT4 CCT5 CCT7 CD24 CDA CDC14A CDC20 CDC23 CDC25A CDC25C CDC34 CDC45 CDC5L CDC7 CDCA3 CDCA8 CDH1 CDK18 CDK4 CDK7 CDK9 CDKN3 CDT1 CDYL CEBPZ CELF1 CENPA CENPF CEP72 CEP95 CFDP1 CGN CHAF1A CHAF1B CHD1 CHD8 CHEK1 CHEK2 CHFR CHORDC1 CHTF18 CITED4 CKAP5 CKS2 CLDN12 CLDN3 CLDN6 CLDN7 CLNS1A CNKSR1 CNNM3 CNOT1 CNOT7 COP1 COPS3 COPS7B CPAP CPSF1 CPSF6 CRB3 CRKL CRLS1 CROCC CSE1L CSNK2A1 CSTF1 CSTF2 CTBP2 CTDP1 CUL1 DAB1 DAXX DBP DCP2 DDX1 DDX11 DDX18 DDX19A DDX19B DDX20 DDX39A DFFA DFFB DGKZ DHCR24 DHFR DHX30 DHX34 DHX9 DICER1 DLAT DNAJA3 DNAJC7 DNMT1 DNMT3B DNTTIP2 DPPA2 DTNB DUSP22 E2F1 E2F3 E2F5 E2F6 EAF2 ECSIT ECT2 EDNRB EED EFNA4 EIF2B4 EIF2B5 EIF2S2 EIF3B EIF3C EIF3E EIF3G EIF3J EIF3K EIF3L EIF4G1 ELAC2 ELF3 EMD ENAH ENSA EP300 EPCAM EPHA4 EPHB6 ERBB2 ERBB3 ERH ETF1 ETV4 EWSR1 EXO1 EXOSC10 EXOSC3 EXOSC4 EXOSC5 EXOSC6 EXOSC8 EXOSC9 EZH2 EZR F11R FANCF FANCG FBP1 FBXO30 FBXO5 FBXW4 FEN1 FGD4 FGF19 FGF8 FGFR1 FGFR3 FGFR4 FKBP4 FKBP5 FLRT3 FLT1 FOXD3 FOXH1 FOXO1 FUBP1 FXYD1 GABPB2 GABRB3 GATAD2A GCH1 GCHFR GCSH GEMIN4 GEMIN5 GEMIN6 GET4 GGA2 GGA3 GJC1 GLS2 GMEB1 GMEB2 GMNN GNA13 GNL3 GPN1 GPRASP3 GPS1 GRB14 GRB7 GSPT2 GSTP1 GTF2H4 GTF2I GTF3C1 GTF3C3 GTF3C4 GTF3C5 GTPBP3 H2AX H3-3A HACL1 HAUS1 HCFC1 HDAC1 HDAC2 HDAC3 HDAC5 HDGF HERC5 HEXIM2 HEY2 HGH1 HINFP HMGA1 HMGA2 HMGB2 HMMR HNRNPA1 HNRNPA2B1 HNRNPC HNRNPD HNRNPF HNRNPH1 HNRNPL HNRNPU HOOK2 HPRT1 HSP90AA1 HSP90AB1 HSPA14 HSPA2 HSPA8 HSPD1 HSPE1 HSPH1 HTATSF1 ID1 ID3 IFNLR1 ILF2 ILF3 IMMT ING5 INPP5D INSR IPO11 IPO8 IRF3 ITGB3BP IWS1 KARS1 KAT7 KCNK1 KDM1A KHDRBS1 KHSRP KIF13A KIF15 KIF17 KIF18A KIF22 KIF23 KIT KLC3 KLHL17 KLHL3 KNSTRN KPNA2 KPNB1 KPTN LBR LCK LIG3 LIN9 LRPPRC LSM2 LSM3 LSM4 LSM5 LSM6 LSM7 LSM8 LYN MAD2L1 MAD2L1BP MAML1 MAP1S MAP2K6 MAP3K4 MAPK13 MAPK6 MAPKAPK3 MAPKAPK5 MATK MBD2 MBD4 MCM10 MCM3 MCM4 MCM5 MCM6 MCM7 MCRS1 MDC1 MDH2 MED25 MED28 MED30 MED6 MED9 MELK MEN1 METTL1 MIF MIS12 MKI67 MLH1 MNAT1 MPHOSPH6 MRE11 MRGBP MRPS12 MS4A1 MSH6 MTA1 MTIF2 MTOR MTREX MUC4 MUTYH MYB MYBBP1A MYBL2 MYCBP MYOZ1 NACA NAP1L1 NAV2 NCAPG NCBP1 NCKIPSD NDUFA7 NDUFB9 NEK3 NFE2 NFKBIB NFYA NFYB NGFR NIF3L1 NIFK NLK NME1 NME2 NMT1 NOB1 NOM1 NONO NPAT NPM1 NPPB NUAK2 NUCLEOLIN NUDT21 NUP107 NUP133 NUP153 NUP214 NUP50 NUP62 NUP88 NUP98 NUTF2 NVL OCLN OIP5 ORC1 ORC2 ORC3 ORC5 ORC6 PA2G4 PAAF1 PABPC1 PABPN1 PACSIN2 PACSIN3 PAICS PAIP2 PAK1 PAK1IP1 PAPOLA PARD6A PARG PARP1 PARP2 PATZ1 PBX1 PBX2 PCBP1 PCGF6 PCM1 PCNA PCYT1B PDCD10 PDCD2 PDHA1 PDHX PDK3 PDLIM1 PDZD2 PELP1 PFN1 PGAM1 PHB1 PHB2 PHC1 PHF10 PIAS2 PIAS4 PICK1 PIM1 PIM2 PKMYT1 PLCB2 PLCG1 PLCL2 PLEKHA5 PLK1 PLK4 PLPP1 PLPP2 PLRG1 PMF1 PMS1 PNISR PNKP PNN POLA2 POLB POLD2 POLD3 POLR1A POLR1B POLR1C POLR1D POLR1E POLR1G POLR2H POLR3F POM121 POP1 POT1 POU2F1 POU5F1 PPA1 PPFIA1 PPID PPIF PPIH PPM1J PPOX PPP1CA PPP1CC PPP1R1B PPP2CA PPP2R1B PPP2R2A PPP2R5E PRCC PRDX1 PRIM1 PRKCB PRKCQ PRKCZ PRKDC PRMT1 PRMT3 PRMT5 PRMT6 PRP4K PRPF3 PRPF4 PRUNE1 PSEN2 PSIP1 PSMA1 PSMA2 PSMA3 PSMA4 PSMB1 PSMB2 PSMB3 PSMB4 PSMB5 PSMB6 PSMB7 PSMC1 PSMC3IP PSMC4 PSMC5 PSMD11 PSMD4 PSME3 PTBP1 PTGES3 PTMA PTPN13 PTPN2 PTPN6 PTPRF PTTG1 PYCARD RAB25 RAB38 RACGAP1 RAD51 RAD51AP1 RAD54B RAD54L RAE1 RAN RANBP1 RANBP2 RANBP3 RANGAP1 RASL12 RAVER1 RAVER2 RBBP4 RBBP8 RBM14 RBM7 RBMX RBPMS RCC1 RCHY1 REXO1 RFC1 RFC2 RFC3 RFC5 RFX1 RFX5 RHEBL1 RHOH RIMS2 RIPK4 RND1 RNF34 RNF4 RNF8 RNMT RNPS1 RORA RPA1 RPA2 RPA3 RPL23 RPL5 RPL6 RPL7A RPL8 RPP14 RPP21 RPP38 RPP40 RPRD2 RPS15A RPS27A RPS6KA1 RRAS2 RRM1 RSL24D1 RTN4IP1 RTN4R RUVBL1 RUVBL2 RYBP SARS2 SART3 SENP2 SENP3 SEPHS1 SERBP1 SET SF3A3 SF3B3 SFMBT1 SFPQ SGO1 SH2D2A SH3GL3 SHMT1 SIAH1 SIN3A SIRT1 SIX3 SKIL SKP2 SLC16A10 SLC39A1 SMAD4 SMARCA4 SMARCB1 SMARCC1 SMG5 SNAPC4 SNAPC5 SNRPA SNRPA1 SNRPC SNRPD1 SNRPD2 SNRPF SNRPG SNRPN SNU13 SNX2 SOCS1 SP100 SPAG5 SPATC1L SPHK2 SPIB SRF SRFBP1 SRP72 SRPK1 SRRM1 SRRM2 SRSF1 SRSF10 SRSF2 SRSF3 SRSF7 SRSF9 SSRP1 ST14 STAU1 STIP1 STK11IP STK35 STK36 STRBP STRN3 STRN4 STX3 STXBP2 SUDS3 SUPT16H SUPT4H1 SYNCRIP SYT3 TAF11 TAF12 TAF1A TAF1C TAF1D TAF5 TAF6 TAF9 TARBP2 TBCD TBCE TBP TCEA1 TCF20 TCF7L2 TCOF1 TDG TDP1 TERF1 TERT TESC TFAM TFAP2C TFB1M TFB2M TFDP2 TGIF2 TJP1 TJP2 TJP3 TK1 TMPO TNNI3 TNNT1 TNPO1 TNPO3 TOM1L1 TOP1 TOP2A TOP3B TOPBP1 TOPORS TP53 TPM3 TPRN TPX2 TRAF2 TRAF5 TRAIP TRERF1 TREX1 TRIAP1 TRIB1 TRIM24 TRIM33 TRIM37 TRIP10 TRIP13 TROAP TRRAP TSSK6 TTC19 TUBG1 UBE2D3 UBE2E1 UBE2I UBE2K UBE4B UBOX5 UBR5 UCHL1 UGP2 UNC119 UNC13B UNG UPF1 UPF2 UPF3A URB2 USP28 USP7 UTP14A VASP VAV1 VRK1 VSNL1 WBP11 WDR18 WDR77 WEE1 WRN WWOX WWP1 XPO1 XPO4 XPO5 XPO7 XPOT XRCC4 XRCC5 XRCC6 XRN2 YBX3 YEATS4 YTHDC1 YWHAE ZCCHC17 ZFAND6 ZIC2 ZIK1 ZMYM2 ZNF165 ZNF350 ZNF689 ZNF74 ZNRD2 ZWILCH ZWINT ZXDC
Column: 1471-2105-11-117-S4.XLS-Table_S8-Additional_file_4

Genes (823): AATF ABI2 ABLIM1 ACACA ACAT2 ACD ACIN1 ACP1 ACTA1 ACTC1 ACTL6A ACVR2B AGFG1 AGTPBP1 AHSA1 AKAP1 AKR1A1 ALDH2 ALYREF ANAPC1 ANAPC7 ANKZF1 APEX1 APEX2 APTX ARF3 ARFGEF1 ARHGEF39 ARID1A ARIH2 ARL2 ASGR1 ASH2L ATF1 ATP1A1 ATP5F1A AURKA AURKB AXIN1 BAHD1 BANP BARD1 BCCIP BCOR BIRC5 BLM BLMH BMP2 BMP7 BORA BRAF BRAP BRCA1 BRD7 BRD8 BRIX1 BUB1 BUB1B BUB3 BYSL C1QBP CAAP1 CAD CAPN1 CARD11 CASP3 CASP9 CBX1 CBX3 CCDC47 CCNA2 CCNB1 CCNE1 CCNK CCT3 CCT5 CCT7 CD19 CDC20 CDC23 CDC25A CDC25C CDC34 CDC45 CDC5L CDC7 CDCA3 CDCA5 CDH1 CDK4 CDK5RAP1 CDK7 CDK9 CDYL CELF1 CENPA CENPC CENPE CENPF CEP70 CEP72 CEP76 CFAP263 CFDP1 CHAF1A CHAF1B CHD1 CHEK1 CHEK2 CHKA CKS1B CKS2 CLDN7 CLNS1A CNKSR1 CNOT3 COPG2 COPS3 COPS7B CORO2A COX17 CPSF1 CPSF3 CPSF6 CRKL CSE1L CSNK2A1 CSTF1 CSTF2 CSTF3 CTBP2 CTCF CTDP1 CTSC CUL1 CUTC CWF19L1 CXADR CXXC1 DAXX DDIT4L DDX20 DEDD2 DEF6 DEK DFFA DHX30 DHX9 DIAPH1 DIAPH2 DLG3 DLGAP5 DNAJA3 DNAJC7 DNMT1 DNMT3B DPP3 DPPA2 DPPA4 DTNB DTX2 DUSP23 DUT E2F1 E2F3 E2F5 E2F6 ECH1 ECHS1 ECSIT ECT2 EED EEF1B2 EFNA4 EIF2B5 EIF2S2 EIF3C EIF3E EIF3G EIF3H EIF3J EIF3K EIF3M EIF4A1 EIF4B EIF4G1 EIF5 EIF5A ELAC2 ELF3 ELOA EMB EMD EML4 EP300 EPHA4 ERBB2 ERBB3 ERH ETF1 EWSR1 EXOSC10 EXOSC3 EXOSC4 EXOSC5 EXOSC6 EXOSC8 EXOSC9 EZH2 EZR F11R F2RL1 FAF1 FAM124A FANCE FANCG FBL FBXO28 FEN1 FERMT1 FGF8 FGFR1 FGFR3 FGFR4 FKBP4 FKBPL FNBP1L FOXM1 FOXN3 FOXO1 FOXO4 FSD1 FUS FXYD1 GABPB2 GABRB3 GCH1 GEMIN4 GEMIN5 GEMIN6 GET4 GJC1 GLI2 GLMN GMEB1 GMNN GNA13 GNPDA1 GOT2 GPBP1 GPBP1L1 GPI GPRIN2 GRB7 GRIPAP1 GSPT1 GSPT2 GTF2E1 GTF2H2 GTF2I GTF3C1 GTF3C2 GTF3C3 GTF3C4 GTPBP3 H2AX H3-3A HCFC1 HDAC1 HDAC2 HDAC3 HDAC5 HDHD2 HEY2 HGH1 HINFP HIRA HMG20A HMGA1 HMGA2 HMGB2 HMGN1 HNRNPA0 HNRNPA1 HNRNPA2B1 HNRNPC HNRNPD HNRNPF HNRNPH1 HNRNPL HNRNPU HOOK2 HSP90AA1 HSP90AB1 HSPA2 HSPA8 HSPD1 HSPE1 HSPH1 HTATSF1 IDH3B IGF2BP2 IGSF1 IGSF21 IL17RD IMMT IMPDH2 ING2 ING5 INPP5D INSR INTS11 IPO11 IRF3 IRF4 ITGA2B JPT1 KAT7 KDM1A KEAP1 KHDRBS1 KHSRP KIF11 KIF20B KIT KLC3 KLF5 KLF8 KNTC1 KPNA2 KPNB1 KRAS KRR1 L3MBTL2 LBR LCK LEMD3 LIG1 LIG3 LMNB1 LRPPRC LRRC8D LSM2 LSM3 LSM4 LSM5 LSM6 LSM7 LSM8 LYN MAD2L1 MAD2L1BP MAD2L2 MAGOH MAP2K4 MAP2K6 MAP3K4 MAP4K1 MAPK13 MAPK6 MAPKAPK3 MARK2 MATK MBD2 MCM10 MCM2 MCM3 MCM4 MCM5 MCM6 MCM7 MCRS1 MDC1 MDK MED22 MED24 MED25 MED28 MED30 MED6 MEN1 METTL1 MIF MIF4GD MIS12 MKI67 MLH1 MNAT1 MORF4L1 MPHOSPH6 MRE11 MRPL20 MRPL38 MRPL44 MRPS18B MRPS26 MS4A1 MSH2 MSH6 MTA1 MTMR9 MTOR MTREX MUTYH MYB MYBBP1A MYBL2 MYCBP MYCN MYH10 NAA15 NAV2 NCBP1 NDUFB9 NDUFS6 NFKBIB NFYA NFYB NGFR NIF3L1 NLE1 NME1 NME2 NMT1 NOA1 NOC4L NOLC1 NONO NOP56 NPM1 NPPB NPR1 NR2C1 NSUN2 NTAQ1 NUCLEOLIN NUDC NUDT21 NUFIP1 NUP133 NUP153 NUP210 NUP214 NUP54 NUP62 NUP98 NXN OCLN ORC1 ORC2 ORC3 ORC5 ORC6 PA2G4 PABPC1 PABPN1 PACSIN1 PACSIN2 PAK1 PARD6A PARN PARP1 PATJ PBDC1 PBX1 PBX2 PCBP1 PCGF6 PCNA PDCD2 PDE6G PDHA1 PDHB PDHX PDK3 PDLIM1 PDPN PELP1 PFN1 PGAM1 PGD PGK1 PGS1 PHB1 PHC1 PHF10 PIAS2 PIAS4 PICK1 PIK3C2A PIM1 PIM2 PKMYT1 PKP4 PLCB3 PLCG1 PLK1 PMF1 PNKP PNN PNRC2 POLA2 POLB POLD1 POLD2 POLD3 POLR1A POLR1B POLR1C POLR1D POLR1E POLR1G POLR1H POLR2D POLR2H POLR2I POLR3F POLRMT POM121 POP1 POP7 POR POT1 POU2F1 POU5F1 PPFIA1 PPP1CA PPP1CC PPP1R1B PPP2CA PPP2R1B PPP2R2A PPP2R5A PPP2R5E PQBP1 PRDX1 PRDX2 PRKAB1 PRKAR2B PRKCB PRKCQ PRKCZ PRKDC PRMT1 PRMT5 PRPF3 PRPF38A PRPF4 PRPF8 PSEN2 PSIP1 PSMA1 PSMA2 PSMA3 PSMA4 PSMA5 PSMB1 PSMB2 PSMB3 PSMB5 PSMB6 PSMB7 PSMC1 PSMC3 PSMC4 PSMC5 PSMC6 PSMD11 PSMD4 PSMD7 PSME3 PSPC1 PTBP1 PTGES2 PTMA PTPN13 PTPN2 PTPN6 PTPRF PTPRU PTTG1 PYCARD PYCR2 RAB3C RABL6 RACGAP1 RAD51 RAD54B RAE1 RAMAC RAN RANBP2 RANGAP1 RASL11B RBBP4 RBBP8 RBM11 RBM7 RBPMS RCC1 RFC1 RFC2 RFC3 RFC4 RGS14 RHEBL1 RIF1 RMND5B RND2 RNF126 RNF130 RNF138 RNF4 RNF41 RNF5 RNGTT RNPS1 RORA RPA1 RPA2 RPE RPL10A RPL29 RPL5 RPL7A RPL8 RPLP0 RPP38 RPP40 RPS15 RPS15A RPS20 RPS25 RPS27A RPS6KA1 RRAS2 RRM2 RTN4R RUVBL1 RUVBL2 RYBP SCNN1A SENP1 SEPHS1 SET SF3A1 SF3B1 SF3B3 SF3B4 SFMBT1 SFPQ SH2D2A SH3GL3 SHMT1 SIAH1 SIN3A SINHCAF SIRT1 SIX3 SKIL SKP2 SLC25A4 SMAD4 SMARCA4 SMARCB1 SMARCC1 SMARCE1 SMG7 SMS SNAPC4 SNRNP70 SNRPA SNRPB SNRPD1 SNRPD2 SNRPE SNRPF SNRPG SNU13 SNX24 SOCS2 SORL1 SP100 SPIB SPINT1 SRF SRP72 SRPK1 SRRM1 SRRM2 SRSF1 SRSF2 SRSF3 SRSF5 SSRP1 STAU1 STIP1 STK24 STK35 STK36 STMN1 STRN3 STRN4 STXBP2 SUPT16H SYNCRIP SYT2 SYT6 TACC3 TAF11 TAF12 TAF15 TAF1A TAF1C TAF4 TAF5 TAF6 TALDO1 TARBP2 TARDBP TBCD TBL3 TBP TCEA1 TCF3 TCF7L2 TCP1 TDG TDP1 TERF1 TERT TFAM TFAP2C TFDP2 THOP1 TJP1 TJP2 TK1 TLE3 TLK2 TMEM256 TMPO TMSB4Y TNFRSF8 TNNT1 TNPO1 TOE1 TOM1L1 TOP1 TOP2A TOP3A TOP3B TOPORS TP53 TPGS2 TPM1 TPX2 TRAF2 TRAF5 TRAP1 TRAPPC6A TREX1 TRIM24 TRIM28 TRIM37 TRIM39 TRIP13 TRIT1 TRRAP TSACC TUBG1 U2AF1 UBAC1 UBE2E1 UBE2G1 UBE2I UBE2K UBE4B UBOX5 UBR5 UCHL1 UGP2 UNC119 UNG UPF1 UPF2 UPF3B USP7 UTP14A VAMP8 VAV1 VDAC2 WBP11 WDR33 WDR4 WDR62 WDR77 WEE1 WRN WWC1 WWP1 XPO1 XPO5 XPO7 XPOT XRCC4 XRCC5 XRCC6 XRN2 YEATS4 YWHAE YWHAH YY1 ZBTB3 ZCCHC10 ZFAND6 ZFP64 ZMYM5 ZMYND19 ZNF165 ZNF581 ZNRD2 ZW10
Column: 1471-2105-11-117-S4.XLS-Table_S8-Unnamed_1

Paper: PMC2846907
